Paper: PMC3183153
Source: Rummagene, which extracts columns of genes from supplementary tables. Genes are given as human symbols even where the study used another organism, and not in the table's order.

Column: v1.xml-Table_1-Genes
Genes (9): KCNE1, SCN5A, KCNQ1, KCNJ2, KCNH2, CACNA2D1, RRAD, KCNE2, SCN4B
